Paper: PMC6697928
Gene lists read by software from the paper's tables and supplementary files (Rummagene). Names were converted to human gene symbols, whatever the organism studied; row order is not kept.

Column: 12864_2019_Article_6030.nxml--Gene_Name
Caption: significantly upregulated and downregulated in ACA samples, respectively. The top 16 upregulated proteins included E**2**  Top 16 decreased expressed proteins in adrenal adenoma compared with normal tissueNPTNND3ARMT1ASAP3SDR39U1UGP2DHRS13SLC25A11ALDOCCMC2MPICA4TMEM208BEND5APOBEC3FCOX19
Genes (16): ALDOC APOBEC3F ASAP3 BEND5 CA4 CMC2 COX19 DCPH1 DHRS13 MPI MT-ND3 NPTN SDR39U1 SLC25A11 TMEM208 UGP2
